Paper: PMC6682551
Source: Rummagene, which extracts columns of genes from supplementary tables. Genes are given as human symbols even where the study used another organism, and not in the table's order.

Column: CTI2-8-e1073.nxml--PCSK_nomenclature
Caption: abbreviation PCSK (proprotein convertase subtilisin/kexin type). Humans encode nine members of this protease family (PCSK**1**)  The family of proprotein convertasesPCSK1PCSK2PCSK3PCSK4PCSK5PCSK6PCSK7PCSK8PCSK9
Genes (9): FURIN, PCSK5, PCSK1, PCSK7, PCSK6, PCSK2, MBTPS1, PCSK9, PCSK4
